Paper: PMC9830842
Gene lists read by software from the paper's tables and supplementary files (Rummagene). Names were converted to human gene symbols, whatever the organism studied; row order is not kept.

Column: 13075_2022_2969_MOESM1_ESM.docx-0-Supplementary_Table_S1_Primer_list
Caption: USA. For all discs, qPCR was performed using primers for aggrecan (ACAN), collagen type **1**  Additional file 1: Supplementary Table S1. Primer list. Abbreviations: HGPRT: Hypoxanthine-guanine phosphoribosyltransferase, ACAN: Aggrecan, COL1A1: Collagen type 1A1, COL1A2: Collagen type 2A1, MMP3: Matrix metalloproteinase 3, MMP9: Matrix metalloproteinase 9, MMP13: Matrix metalloproteinase 13
Genes (7): ACAN, MMP3, HPRT1, MMP13, COL2A1, MMP9, COL1A1
